Gene lists read by software from the paper's tables and supplementary files (Rummagene). Names were converted to human gene symbols, whatever the organism studied; row order is not kept.

Genes (8): HLA-A HLA-C HLA-DPA1 HLA-DPB1 HLA-B HLA-DRB1 HLA-DQA1 HLA-DQB1
Column: sciadv.adt0539_sm.pdf-20-Gene

Genes (19): CCSER1 HLA-DQB1 FGF5 ABCG2 MSRB3 ALDH2 MICA PITX2 HLA-B PNPLA3 APOE BRAP LUC7L CCDC170 HLA-DRB1 POU5F1B KCNQ1 APOA5 GTF2I
Column: sciadv.adt0539_sm.pdf-49-nearest_genes

Genes (16): PITX2 MSRB3 KCNQ1 LUC7L HLA-DQB1 APOE APOC1 HLA-DRA HLA-F GTF2I PNPLA3 FGF5 SLC45A3 HLA-B ADH1B ABCG2
Column: sciadv.adt0539_sm.pdf-50-nearest_genes

Genes (22): ABCC11 GTF2I MSRB3 BCAS3 PGAP6 NUDT9 CFAP20 HERC3 KCNQ1 LUC7L HLA-DQB1 HLA-B ARMS2 WNT4 OR7A17 TERT ABCG2 PNPLA3 BET1L ADGRE3 PAX4 MICA
Column: sciadv.adt0539_sm.pdf-51-nearest_genes

Genes (31): IZUMO3 PAX4 TENT4B TMTC2 GATA3 SECTM1 TPRG1 GCSAML ARMS2 PITX2 ZNF560 BRAP TNFRSF18 MCPH1 HLA-B FTO PDILT HLA-DPB1 ADH1B PLK2 HLA-DQA1 OR13A1 CYP4F3 TRPM6 FAM3A MGST1 HNF1B ADAM33 CSNK1G3 B3GAT1 PCDH11X
Column: sciadv.adt0539_sm.pdf-52-nearest_genes

Genes (35): SLC28A1 ZPR1 TERT SYNPR SLC16A11 ANO1 CDH20 PRMT6 TAFA3 GATA3 TMEM65 SLC24A2 CTNNA3 ACOX3 ZFHX3 SUV39H1 NKX2-8 GPR149 CTBP2 ARHGAP24 PDZRN4 SKIC3 ARID5B ZEB2 MAP2 HLA-DRB1 FUT2 SNX19 RFC3 PCDH7 GNPDA2 CBL TTLL1 FMN2 SGCZ
Column: sciadv.adt0539_sm.pdf-53-nearest_genes

Genes (32): RHOXF2B FGFR1 DOT1L CYP2J2 KCNE4 TRIM69 NBEA FMR1 DMRT3 CSMD1 UBE2E3 POP5 RBFOX1 ANKRD50 FTO RARB PHACTR1 CARMIL1 CYP4F3 ZPR1 PSG2 ANKRD30B TNRC6B SLAMF1 CYB5A FAT3 DCAF12L2 PRELID2 DUSP26 CACNA2D1 SERPINA4 KIF2B
Column: sciadv.adt0539_sm.pdf-54-nearest_genes

Genes (34): CBLL2 APBB1IP DOT1L PTPRM TENM3 PLCB1 VWF HLA-DQB1 CHD1 SERPINB1 NPRL3 ATP1B1 PTPRC WDR72 ANAPC4 CCDC196 AMY1C ACSF3 OR13A1 SNX14 MYL10 SLC22A2 TASOR SSTR4 ZNF287 MYRF SLC12A5 BTBD3 ZNF718 CCDC138 FSIP2 LRRC7 PTCRA RXFP2
Column: sciadv.adt0539_sm.pdf-55-nearest_genes

Genes (31): STIM2 IRAK1BP1 PDE2A ZFP90 DLG2 UTP20 DPP6 CPSF6 SEC61G TIPE1 HLA-DQB1 AHR ANXA11 EXOC2 FTO PRKX SGCD SORBS2 MC2R PTPRN2 NIFK DIAPH2 PTPRM ATXN10 B3GALT5 HLA-B PCDH15 GRK3 LPP NRG3 CHSY1
Column: sciadv.adt0539_sm.pdf-56-nearest_genes

Genes (37): WWOX FMN1 DGKH ITGB8 PRAG1 SLC29A2 ELMO1 NEDD9 ABCD1 CTNNA2 SPATA17 KCNT1 PKDCC NSUN6 AJAP1 DACH1 BCL9 ARHGAP24 RFTN1 GJA1 OR8B8 PRB4 OR5AN1 BNC2 CACNA2D3 FZD10 BET1 COL25A1 NAALADL2 INPP4B EFNA5 DGKI GRIP1 NFIA SLC35F1 DAOA C18orf21
Column: sciadv.adt0539_sm.pdf-57-nearest_genes

Genes (31): DMD ZNF775 ACTBL2 SALL4 CAMTA1 SOX9 MED13L RUNX1T1 RTP4 NUDT12 BMPER ABCB1 RFLNA CLIC6 HLA-DQA1 TBC1D32 TSPAN7 CHRM3 COL4A1 FBXO33 ADCY2 PDE10A DOCK4 FBXO11 ADCYAP1 AVPR1B FTO PATJ MAPK4 LPP EFNB2
Column: sciadv.adt0539_sm.pdf-58-nearest_genes

Genes (33): PLAU SPACA7 CTSZ TDRD9 TUBA3C ROR1 ASB7 ZSWIM6 PRKX MEGF11 GREB1 COL4A1 MRTFB ZC3H11D SERTM1 C10orf90 CALCOCO1 HORMAD1 WSB1 TWSG1 AFF2 TMEM64 PABPC4L CDYL ETV1 HLA-B CDH4 MAGED4B TENM2 CXXC5 SLC5A9 PCDH9 MYC
Column: sciadv.adt0539_sm.pdf-59-nearest_genes

Genes (37): OVCH2 KCNK16 NFIA ACO1 UGT8 METTL15 MOSPD1 MME ZNF396 JAZF1 TGIF2LX MCM6 RARB TECRL PTPRD GRK3 SPON1 DAPK1 ANAPC4 IL22RA2 RAPGEF5 RADX DNM3 GNG4 ADGRL2 GRB10 PRICKLE1 DACH2 ACBD6 ELAPOR2 CTNNA3 TTF2 POU3F3 STRA8 ZNF407 VLDLR MTPN
Column: sciadv.adt0539_sm.pdf-60-nearest_genes

Genes (31): CLMN NKAIN2 FERMT1 UNC13B PPM1H C19orf67 USP25 NUCB2 TLN2 FGF12 BICC1 FNIP2 CCDC54 MAP1B HLA-C FLRT2 RAD51C UFD1 FHIT GRB14 THADA CSNK2A2 PTBP2 SDK1 NUDT12 HLA-DPB1 CDH12 WWOX HSPA4 AKR1E2 OSCP1
Column: sciadv.adt0539_sm.pdf-61-nearest_genes

Genes (35): ZFHX3 GNAL DARS1 MEPE SMIM3 KPNA2 STARD13 ATG10 PRPF18 BOD1 FMN1 TAFA5 NKAIN3 NOX5 NFIL3 SAP130 EMB RND3 AKAP6 PTPRD FAM3C WWOX MOV10L1 MAML3 LCORL ARL8B ABCA4 SLC37A3 CEP57L1 PDE10A AKR1E2 CREBRF PATZ1 OSBPL2 PXDC1
Column: sciadv.adt0539_sm.pdf-62-nearest_genes

Genes (33): C9orf72 NLRP13 OSBPL2 DENND5B TYW1B RNF186 MGAT4C PKDCC SHISA9 ZNF385B PNPLA3 RNF24 ICA1 AUTS2 NCAM2 NR2F2 FOLH1 MCPH1 PRR20A TESPA1 CYSLTR2 CDH19 TUSC3 POMP DEGS1 ABCC9 CAMKMT ADCY2 SKAP1 CTNND2 NRXN1 PBX3 ADGRL3
Column: sciadv.adt0539_sm.pdf-63-nearest_genes

Genes (36): PRRG4 SACK1B COG6 DOK5 OR4N2 GPIHBP1 DHRS3 KPNA7 RPS23 RXRA ANO2 PLPPR5 HS6ST1 KCNH7 HNRNPLL FOXP1 CEP350 TSHZ3 NOVA1 IQGAP2 CBLN2 UBA6 LHX2 CALU SLC8A1 ACCS CDH6 MKI67 CRYGS MSR1 FANCL CD48 GRID1 CFAP161 HS6ST3 DHX15
Column: sciadv.adt0539_sm.pdf-64-nearest_genes

Genes (35): SLC6A1 MACROD2 SIK3 UNC13C TBL1X SLC10A2 CALN1 ASTN2 RAD51AP2 PRB1 SETBP1 RFTN2 ADCYAP1 ZNF311 PKD2L2 TEX48 MMRN1 TBL1XR1 BCL2L1 RASSF8 LRP1B PDE2A UQCRFS1 CD53 PPP1R16B CDK14 PITX2 FSTL1 OR1A1 SH3BP4 JAK2 GSE1 SNTN NUDT7 NCAPH
Column: sciadv.adt0539_sm.pdf-65-nearest_genes

Genes (35): LSAMP SLC10A7 EZR OTOL1 QSOX1 DNM1 ZNF385D DCLK1 ADTRP NEGR1 PRICKLE1 SCN8A ERC1 TCEA1 GUCY2F SMARCB1 CCDC3 IGFBP7 WWTR1 PLXNA4 NECTIN3 CITED2 ADAMTS16 ZNF215 GRIN2B C12orf42 NT5C2 AMPH ACSL3 FAM81A PABPC4L HLA-DQA1 MYO1D EBF2 GKN2
Column: sciadv.adt0539_sm.pdf-66-nearest_genes

Genes (33): SLITRK1 PSMD14 CNTN1 CAMK1D FGF18 SKOR1 ATP10A IFI16 THADA GCNT4 ROR2 PNPLA3 HTR1E AFG1L CD109 PDZRN4 MDFIC2 EVX1 NMU MTF2 ARFGEF3 DCLK1 DMD C8orf34 SOX5 DYNC1LI2 C18orf63 KCNIP4 DRD2 CDC73 MALRD1 LRBA KCNMB2
Column: sciadv.adt0539_sm.pdf-68-nearest_genes

Genes (33): SLC25A15 OR13A1 PRR5 EFNB2 TUBB8 FAM174A PRKCQ PRXL2A SLC12A7 SPECC1 NOPCHAP1 PITX2 LRRC41 FTHL17 TSLIG3A EPHA6 CLDN23 TEX36 PLXDC1 GOT2 ZNF326 CSMD1 ADTRP EFR3B TAF8 COL11A2 IL1RAPL2 MYEF2 RFX6 NPEPL1 ARHGAP21 EDIL3 DISP3
Column: sciadv.adt0539_sm.pdf-69-nearest_genes

Genes (35): TULP4 TLN2 ABO PARD3B PTPRD ZFAT PLA2G3 NKX2-2 ADCY2 ALKBH3 PRICKLE2 ALG10 KBTBD8 GYPC WWTR1 GRIK4 PRKN OSBPL11 VWF UGT2B10 IRX5 TUBA3C RERGL EBF1 MED14 SH3BP4 IL6 ZFHX3 SP3 IVNS1ABP ZNF92 CBLN2 NCAM1 ADGRB3 CCDC91
Column: sciadv.adt0539_sm.pdf-70-nearest_genes

Genes (35): TMEM108 FHIT SAP130 CERKL TOX3 KCNH1 VSIG10 IL22RA2 IL5RA SNCAIP PTS ERBB4 ZHX2 PTEN TSLP CRYBB2 GABRB3 TNS3 RANBP9 SDK2 EFCAB13 SPAG17 CHCHD3 OPHN1 TPO TMEM131 FKBP9 TBL1XR1 NEK7 SPON1 GALNT9 NSUN3 ANKFN1 PDGFD TBC1D9
Column: sciadv.adt0539_sm.pdf-71-nearest_genes

Genes (34): ZNF385B TDRKH KCNJ3 TSLIG3A KCNF1 VSTM2A STIM1 SLC25A37 PIEZO2 PTS IFTAP FLRT2 NEK10 ANKMY2 ROBO2 GATA5 EGLN3 SPMIP3 CCDC54 PKN2 TAFA5 ACTL8 ESRRG NETO1 CUX2 KAZN GRIK4 TJP1 CYP4F3 TNC TFAP2A DSCAM EFEMP1 CAMSAP3
Column: sciadv.adt0539_sm.pdf-72-nearest_genes

Genes (33): AP3D1 USP34 GALNTL6 ADAM8 PIEZO2 KIF13A PPP4R3C TENM2 ARHGEF3 CSMD1 PPDPFL KCNV1 DLX6 PPARGC1B HUNK ADAM23 TLR10 HEPHL1 VPS13D PTPRS RORA FAAH2 TANC1 SNRPN PKHD1 PDGFC TMEM167A SLC37A3 ATP10A BEND2 SCG3 SHANK2 PDE4D
Column: sciadv.adt0539_sm.pdf-73-nearest_genes

Genes (39): SH3RF3 SEMA3A GRAMD2B LGR5 LRATD1 HS3ST4 EN1 TSLP NXPH1 SKAP2 NAV2 PSTPIP1 DSEL SYNDIG1L ARHGEF38 FAM135B MRPS23 CEP112 BTC BFSP1 NOG DIAPH2 LRRC43 SKIDA1 DMD SYNPR DENND3 NPAS3 TAMM41 LPIN1 RBFOX3 PITX2 SALL3 FREM2 CCDC54 CNTNAP5 RUFY2 TBX3 TBC1D5
Column: sciadv.adt0539_sm.pdf-74-nearest_genes

Genes (34): RMDN2 NECTIN3 LNPK ARRB1 ANKH KAZN GRB10 DIPK2A ATF7IP PTPRD NAB1 ID4 XCL2 SLC14A2 PCDH19 SUCLG1 STT3B LPIN1 ZFTRAF1 TMTC1 KLHL29 RBFOX1 IL6R SAMSN1 MAF ADAMTS17 WSB1 KLF12 REG3G CDH12 TNFRSF10B TTLL7 COBL MICAL2
Column: sciadv.adt0539_sm.pdf-75-nearest_genes

Genes (33): ELAVL2 ETS1 DLGAP1 NDNF KCNIP4 GOLGA6L1 CYP2J2 NRSN1 SETBP1 GPC5 MYO3B LDB2 MKI67 NR3C1 GFI1 MRPS30 SLC25A15 HRH1 TRAF3 RASGRF1 RBM47 NTM CWC22 GLI3 CSMD1 GP2 ARID1A OR4A47 BIN1 HDAC9 LMO3 EN1 CNTNAP5
Column: sciadv.adt0539_sm.pdf-76-nearest_genes

Genes (36): LRRIQ3 CNTRL TNRC6A SMAD6 PREX1 SAXO1 CDH9 ADAMTS2 TLE1 SLITRK5 PLOD2 EIF3H FARP1 NFATC1 GPC1 PELO TBC1D22A LSAMP ZMAT3 DIAPH3 BBX BAMBI RPS20 COL19A1 TLN2 CNTN6 ZNF438 GPATCH2 ERBB4 VIPAS39 CDH20 SORCS2 FREM2 DCC GNAT1 RPS23
Column: sciadv.adt0539_sm.pdf-77-nearest_genes

Genes (33): TECRL NEDD4L TRPM3 GRXCR1 CNIH3 ALK NIPSNAP3B MID1 TAS1R2 PTPN4 ZEB2 IRX1 LDLRAD4 MKLN1 ZKSCAN4 RFX3 TMEM18 GREM2 SIX4 TNC DUSP5 ARID1A RIT2 ZNF568 DROSHA DTHD1 VPS37C MIA2 ISL2 MYCL ABCD1 KHDRBS3 KIF26B
Column: sciadv.adt0539_sm.pdf-78-nearest_genes

Genes (35): ATL1 CELF2 MITF GCSH PPP1R3B THY1 SMCO1 KCNK1 NR3C1 NTRK3 QRSL1 GABRG3 HS3ST5 ADGRL3 MAST4 HID1 GRIK2 ZNF804A SLITRK5 COX7C OR52L1 MN1 NPM2 AK8 TNK2 MAGI2 CPNE4 PLOD2 CPT1A RPS6KA2 SPATA31D4 FSAF1 VASH2 CDYL2 CTTNBP2NL
Column: sciadv.adt0539_sm.pdf-79-nearest_genes

Genes (18): PARP11 ITLN2 SPATA31D3 DSEL MARCHF1 RPS6KA6 STX16 KLHL13 ZNF22 GABRG1 C1orf21 SYT5 RPS6KA2 NGEF TAS1R1 SLC22A5 CDH4 CACNA1E
Column: sciadv.adt0539_sm.pdf-80-nearest_genes

Genes (7): H2BC4 ZNF318 H1-2 H4C3 H2AC6 HFE H1-6
Column: sciadv.adt0539_sm.pdf-291-nearest_genpevsal

Genes (5): PNPLA3 OAS2 OAS3 RPH3A RBFOX1
Column: sciadv.adt0539_sm.pdf-327-nearest_genpevsal

Paper: PMC12136033
